Paper: PMC8570866
Gene lists read by software from the paper's tables and supplementary files (Rummagene). Names were converted to human gene symbols, whatever the organism studied; row order is not kept.

Column: JHE2021-3761858.nxml--Gene_symbol
Caption: survival state, grade, pathological stage, T stage, M stage, and N stage were analyzed (**Table 3**)  Relationship between these survival-associated IRGs and clinical characteristicsTHSPA4PSME3PSMD14FABP6ISG20L2TRAF3NDRG1NRASCSPG5IL17DRisk score
Genes (32): IFI30, FABP6, DCK, HSP90AA1, HSPA4, BRD8, SHC1, PSMD14, HDAC1, IL17D, S100A11, TNFRSF11A, ISG20L2, NDRG1, PLXNA3, S100A10, CSPG5, CACYBP, NR6A1, TRAF3, PLXNA1, PPIA, NRAS, PSMD10, BIRC5, CDK4, PSMD2, PSME3, STC2, GMFB, EED, KITLG

Column: JHE2021-3761858.nxml--Genes
Genes (10): HSPA4, CSPG5, PSME3, ISG20L2, FABP6, IL17D, NDRG1, TRAF3, NRAS, PSMD14
